Paper: PMC6361559
Source: Rummagene, which extracts columns of genes from supplementary tables. Genes are given as human symbols even where the study used another organism, and not in the table's order.

Column: CAS-110-784-s012.xlsx-Sup3_Mutation-Unnamed_3
Caption: design, primers were specifically designed (Table S2). Target sequences were amplified using primers (Table **S3**)  Click here for additional data file
Genes (490): POLQ KCNE4 DDX3X SNAP91 DNMT3B SIRT2 CERS1 EPHA5 TTC28 NFASC GRHL2 PAN3 MON1B CAVIN4 MAFB PCDH15 TRPA1 GTF2B MYO9A GTF2IRD1 MIER2 VOPP1 ARID1A CPSF1 ZNF875 DEFB136 SCN10A WAPL MOK CDH10 FOXJ3 DNHD1 GABRG2 SCN7A RYR2 DNM2 ABHD18 GPRIN2 MRPL28 TP53 PCNT ZBTB14 AKAP6 LRRIQ3 WDR87 PTPRQ GNB1 KIF2B SEMA6C GATA3 ADAM22 SMURF2 CTCF HTR1E DCC MLH3 USH2A MIS18BP1 LCMT1 HOXD3 JAK1 HMCN1 TIGD3 NCAM2 KCTD20 PRX IRAK4 DLG1 HCN1 SF3B1 ZNF804A L2HGDH KIT MYH6 MIP OR56A1 KCNG3 ABLIM3 CERKL CARMIL1 KCNU1 CSMD1 SETD1B SNRNP70 CHD4 AGXT HOXC13 CHCT1 PIKFYVE KIF3C CNOT3 FBXW7 RADIL COL21A1 KRAS KDM6A ZBTB18 PCDHB10 DCLRE1B GALNTL6 C1QTNF4 BDNF NT5C2 RUNX1 SLC2A5 WAC SF3B2 SS18L1 CSRNP3 OR2L5 EP300 KIF26A PGR BRDT IDO2 FNDC1 NF1 ASB2 STK4 YBX1 BRAF CNNM1 DSP DCHS2 MYH7 FAT3 ANKS1A HLA-DQB1 EIF3A LRRN3 HBD CHCHD7 CD81 DNAH11 PRRT3 U2AF1 NFATC4 PLXNB1 HNRNPA2B1 TBC1D32 ABL1 METAP1D KCNK2 GRIK3 FLRT2 GPRIN1 NRAS CTIF KMT2D PKHD1 ZNF217 CTNNA3 TLX3 PLG ABCA13 STPG1 MCM2 LRP1B TUBA8 ZNF843 SPTBN1 NRBP2 GRID2 ERP27 SWI5 SLC23A2 TRIML1 SUZ12 MYCBP2 NTRK2 DNMT3A PACS1 MYBPC1 DNAJB12 PHC2 TTN RBFOX1 AGBL1 UBR7 WDR46 PAX1 SLC45A4 IBA57 ACCSL TAF1B UBE2R2 URB1 CCR6 SMC3 NOTCH1 CD248 TCF7 YBX3 TENM3 PTEN ZFHX3 LCA5L C1QTNF3 CCDC73 TRPV3 TNFRSF25 GLIS3 PIEZO1 WDR93 LAMA1 ADGRB2 BRCA2 SLC26A3 DIRAS2 FMO5 YDJC CSMD3 ARHGAP20 TEPSIN ZNF536 C16orf96 MYO7B CCDC116 SLC22A17 PCDH8 RAPGEF2 AARSD1 SLC16A3 RYR3 RASIP1 GPC3 TGOLN2 SGCZ ALDH1A3 COL12A1 SPG7 OGT ARID1B TMEM215 MIDEAS ADAM23 SNX10 STAT5B DLC1 CLTC DAO SATB1 SACK1D KCNQ3 UBAC2 GPRC6A ZNF503 TTYH1 COL9A1 QTMAN SCAF8 GRIK5 KMT2C PZP CDH18 SHANK1 FHIP2A SARAF SPRED2 TBCEL CACNA2D3 IGSF1 SOX8 ROR1 PIAS1 KCNK9 ADAMTS5 DNAH17 C5AR2 CAVIN1 FRAS1 KDM6B FAT2 ADRA2A AP1G1 ARHGEF10L PDE4B PIK3R1 CORIN MTUS2 PIK3C2A SLC22A25 ZIC1 NRXN3 MYH9 ZFP36L2 ALDH1A1 F5 ERBB4 TCERG1 RXFP2 TSPYL2 CHD8 ELFN1 FBXL16 DENND1B SLC26A7 SCRIB RP1 EZH2 FMN2 SYNJ1 GPR17 DHX15 KNDC1 LAMA2 ITPRIPL2 PIGM CHST8 EP400 CD109 WT1 USP38 RIC8A CBX3 SYT3 FKBP15 CRACD CDKN2A LRP1 DSC2 MYOD1 KCTD16 SEMA6D IL7R ABCC9 LRRC43 TSHZ3 HTR2C GARIN3 MYB ALDH16A1 UNC80 RSBN1L PRKD3 OBSCN GRK2 MED12 PIDD1 S1PR4 CTU2 KRT25 TAF1 WNT3A CD80 ZNF423 DLGAP4 UTP3 DENND2B PCBP3 SIPA1L2 TUBGCP6 MTOR PRDM5 KCNH7 KCNT2 OR10A4 POGLUT1 F2 BPIFB3 IL2RG SYNJ2 IRS4 C19orf81 KLHDC7A SPEG ASB5 IL2RB PLIN4 NOSTRIN PXDN TCERG1L LILRB5 DIAPH3 SI VPS4A MAP3K9 CNOT1 BCL11B CDH16 GPAM LLGL2 AMOTL1 FAM43A ZFR FEZF1 ZFP1 ATG2A SYNPO COL20A1 ZNF774 MREG SAMD4A NAA11 ANKHD1 OTUD1 SLC38A3 KIF1A COL11A2 SYK SLCO3A1 ADGRD1 HNF4G HBP1 PIK3CD FATE1 DSCAM MYO18B HSPA12A PLXNA3 QSOX1 NES ADAM30 LYRM1 CD244 CALB1 CTU1 OR9Q2 DOCK2 POLR2E TPBG BCORL1 MYNN YY1 CALM2 GAMT SLCO6A1 STAT5A LTBP1 MYO1B RLIM DUSP7 UGT2B7 KRTAP13-1 MAK PCMT1 LRTM3 SLC34A3 SMAD9 C16orf78 NCOR1 JAK3 DPP3 HNRNPUL1 MYO5B LIMA1 ARHGAP6 IRGC PLCE1 MB21D2 IFNLR1 SPTBN5 NAGLU COL18A1 KLHDC7B CELSR2 LHX3 RREB1 LAMB3 GLYATL3 SH3TC2 MMP27 SPATS1 SOX5 PLPPR5 EML1 TIA1 PEG3 RPL10L ZBTB4 FKRP IKZF2 PHF6 MMP3 IPO9 TECTA ZFHX4 MTF1 MYT1L USP7 DCST1 RPL10 PHIP MAN1B1 CA12 MEIOC POLR2C LRRC36 BCOR CYP7A1

Column: CAS-110-784-s013.xlsx-Sup4_Stractual_variant-Unnamed_11
Caption: out of 11 (72.7%) samples at diagnosis and relapse, respectively (Figure 2A and Table **[Link]**)  Click here for additional data file
Genes (22): COQ5 TCERG1 STAT5B C5orf34 ATL2 BRDT FLT3 MOBP RPUSD2 TMEM179B IL7R SBK2 PTEN TOX NOTCH1 TSPAN5 TAL1 MLLT10 USP9X AOPEP USP7 MLLT3

Column: CAS-110-784-s013.xlsx-Sup4_Stractual_variant-Unnamed_12
Caption: out of 11 (72.7%) samples at diagnosis and relapse, respectively (Figure 2A and Table **[Link]**)  Click here for additional data file
Genes (24): USP9X AOPEP BRDT PICALM PTEN SPPL3 FLT3 LYL1 IL7R USP7 TCERG1 ATL2 STAT5B HSPA4L TSPAN5 SBK2 RPUSD2 C5orf34 MOBP MLLT3 DCK CLTA NOTCH1 NXF1

Column: CAS-110-784-s013.xlsx-Sup4_Stractual_variant-Unnamed_13
Caption: out of 11 (72.7%) samples at diagnosis and relapse, respectively (Figure 2A and Table **[Link]**)  Click here for additional data file
Genes (9): FLT3 STAT5B TOX TAL1 COQ5 MLLT3 IL7R USP9X NOTCH1

Column: CAS-110-784-s013.xlsx-Sup4_Stractual_variant-Unnamed_14
Caption: out of 11 (72.7%) samples at diagnosis and relapse, respectively (Figure 2A and Table **[Link]**)  Click here for additional data file
Genes (9): FLT3 DCK LYL1 ATL2 BRDT NOTCH1 IL7R MLLT3 USP7
